Paper: PMC11557572
Source: Rummagene, which extracts columns of genes from supplementary tables. Genes are given as human symbols even where the study used another organism, and not in the table's order.

Column: 41598_2024_77416_MOESM3_ESM.xlsx-deg_hallmark_genecard_emtome-Unnamed_1; 41598_2024_77416_MOESM4_ESM.xlsx-mirna_em_sig_diabetes_2-Unnamed_3; 41598_2024_77416_MOESM4_ESM.xlsx-mirna_em_sig_diabetes_2-Unnamed_5; 41598_2024_77416_MOESM8_ESM.xlsx-gene2mir_MIRNET_output-Unnamed_2
Genes (7): CCN2, CDH2, COL1A1, COL4A1, ITGB1, JUN, TNC
